Paper: PMC4422696
Gene lists read by software from the paper's tables and supplementary files (Rummagene). Names were converted to human gene symbols, whatever the organism studied; row order is not kept.

Column: pone.0126082.s006.docx-0-T2D_associated_genes_proteins
Caption: with a current indication to treat other diseases may be repurposed to treat diabetes (**S6 Table**)  30 proteins corresponding to 167 drug projects might be repurposed for novel indications for treating diabetes.(DOCX)  Click here for additional data file
Genes (23): ABCB4, ADRA2A, BCHE, CPT1A, CTLA4, GRIN2A, HSPB1, IDO1, IGF2BP2, IL2RB, KCNQ1, MAOA, MPO, MTNR1B, NOS1, PAFAH1B2, PLA2G1B, PLA2G7, PRKCQ, PTGS2, SERPINA1, SERPINC1, TYK2

Column: pone.0126082.s002.docx-0-Risk_Gene
Caption: to be significantly associated with diabetes or impaired glucose metabolism in humans (Fig 1, **S2**)  GWAS studies revealed 115 genes significantly associated with diabetes, impaired insulin response or fasting glucose.(DOCX)  Click here for additional data file
Genes (86): ADAMTS9, ADCY5, ADRA2A, AFF3, ARAP1, BACH2, BCL11A, C2CD4B, CCR5, CD226, CDKAL1, CMIP, CRY2, CTLA4, CYP27B1, DLK1, DNER, DUSP9, FADS1, FTO, G6PC2, GABRB1, GCK, GCKR, GIPR, GLIS3, GPR183, HMGA2, HNF1A, HNF1B, IFIH1, IGF1, IGF2BP2, IL10, IL2, IL27, IL2RA, IL2RB, INS, IRS1, JAZF1, KCNJ11, KCNK16, KCNQ1, KCTD8, KLF14, LMO7, MADD, MAEA, MTNR1B, NOTCH2, ORMDL3, PAX4, PEPD, PPARG, PRC1, PRKCQ, PRKD1, PROX1, PSMD6, PTPN2, PTPN22, PTPRD, RASGRP1, RBMS1, RGS1, SH2B3, SKAP2, SLC2A2, SLC30A8, SRR, STAT4, TAGAP, TCF7L2, THADA, TNFAIP3, TP53INP1, TYK2, UBASH3A, UBE2E2, VPS13C, WFS1, WWOX, ZBED3, ZFAND3, ZFAND6
